Paper: PMC7791035
Source: Rummagene, which extracts columns of genes from supplementary tables. Genes are given as human symbols even where the study used another organism, and not in the table's order.

Column: 41398_2020_1127_MOESM1_ESM.xlsx-Table_S1-Supplementary_Table_S1_Across-study_meta-analysis_results_from_the_first_model_using_data_from_all_brain_regions_from_both_sexes; 41398_2020_1127_MOESM1_ESM.xlsx-Table_S2-Supplementary_Table_S2_Across-study_meta-analysis_results_from_the_first_model_using_data_from_all_brain_regions_from_males; 41398_2020_1127_MOESM1_ESM.xlsx-Table_S3-Supplementary_Table_S3_Across-study_meta-analysis_results_from_the_first_model_using_data_from_all_brain_regions_from_females; 41398_2020_1127_MOESM1_ESM.xlsx-Table_S4-Supplementary_Table_S4_Across-study_meta-analysis_results_from_the_first_model_using_data_from_cortial_brain_regions_from_both_sexes; 41398_2020_1127_MOESM1_ESM.xlsx-Table_S5-Supplementary_Table_S5_Across-study_meta-analysis_results_from_the_first_model_using_data_from_subcortical_brain_regions_from_both_sexes; and 3 more
Caption: ITPR3 (pBonf < 0.0161) with higher levels of expression in cases (Supplement Data Table **S1**)  All supplement tables combined
Genes (265): ABT1, ACTL8, ACVR1B, ANKHD1, ANKHD1-EIF4EBP3, ANKK1, ANKS1B, AP3B1, ARB2A, AREL1, ARHGEF25, ASCC3, ASIC2, ASTN2, ASXL3, ATP1A3, B3GLCT, BAD, BAG5, BAZ2B, BCHE, BEND4, BMERB1, BSN, BTN1A1, BTN2A1, BTN3A2, BTN3A3, C1QTNF7, CABP1, CACNA1E, CACNA2D1, CAMKK2, CCS, CDH13, CDH22, CDH9, CDK14, CELF2, CELF4, CHD6, CHMP3, CIMIP7, CKB, CNTN5, CNTNAP5, COA8, COP1, COQ8A, CRB1, CSMD1, CTNNA3, CTNND1, CTTNBP2, DCC, DCDC1, DENND1A, DENND1B, DLST, DRD2, DYNLT5, ELAVL2, EMILIN3, EP300, EPHB2, ERBB4, ESR2, ESRRG, ETFDH, EXT1, EYS, FADS1, FADS2, FAM120A, FAM120AOS, FANCL, FCF1, FH, FHIT, FNIP2, GINM1, GPC5, GPC6, GRIK5, GRM5, GRM8, GTF2IRD1, H1-5, H2AC16, H2BC13, H2BC15, H2BC17, H3C11, H3C12, H4C13, HARS1, HARS2, HLA-B, HLA-DQA1, HLA-DQB1, HMGN4, HS6ST3, HSPA1A, HSPE1-MOB4, HTT, IGSF6, IHO1, IK, INPP4B, IQCJ-SCHIP1, ITGB6, ITPR3, KDM3A, KIAA1143, KIF15, KLC1, KMT2A, KYNU, LIN28B, LPIN3, LRFN5, LRP1B, LST1, LTBP3, MANEA, MAP9, MARCHF10, MARK3, MED19, MEF2C, MEGF11, METTL9, MGAT4C, MICB, MIER1, MOB4, MR1, MYBPC3, MYRF, NEGR1, NICN1, NKAPL, NOX4, NRDC, NRG1, OLFM4, OR12D3, OR2B2, OTX2, PAX5, PAX6, PCDH9, PCDHA1, PCDHA2, PCDHA3, PCDHA4, PCDHA5, PCDHA6, PCDHA7, PCLO, PCNP, PGBD1, PHF2, PLA2R1, PLCG1, PLCL1, PMFBP1, POGZ, PPID, PPP6C, PROX2, PRR16, PRSS16, PSEN2, PSORS1C1, PSORS1C2, PTPRS, RAB27B, RAB3B, RABEPK, RANGAP1, RBFOX1, RBMS3, RERE, RFTN2, RHOA, RHOBTB1, RPS6KL1, RSRC1, RTN1, SAMD5, SCAI, SCYL1, SDK1, SELENOH, SEMA6D, SERPING1, SF3B1, SGCZ, SGIP1, SHISA9, SIM1, SLC17A3, SLC30A9, SLC44A4, SLC4A9, SORBS3, SORCS3, SOX5, SOX6, SPMIP7, SPPL3, SPRY2, STAU1, TAL1, TAOK3, TCAIM, TCF4, TENM2, TMEM106B, TMEM161B, TMEM258, TMEM42, TMEM67, TMX2, TOP1, TOPAZ1, TRAF3, TRMT10C, TRMT61A, TTC12, TYR, UBE2M, USP3, VPS41, VRK2, WHR1, XRCC3, YLPM1, ZC3H7B, ZCCHC7, ZDHHC21, ZDHHC5, ZFHX4, ZHX3, ZKSCAN3, ZKSCAN4, ZKSCAN7, ZKSCAN8, ZMAT2, ZNF165, ZNF184, ZNF197, ZNF322, ZNF35, ZNF445, ZNF501, ZNF536, ZNF638, ZNF660, ZSCAN12, ZSCAN16, ZSCAN26, ZSCAN31, ZSCAN9
